Source: Rummagene, which extracts columns of genes from supplementary tables. Genes are given as human symbols even where the study used another organism, and not in the table's order.

Genes (144): ARHGAP31, APOE, MGST1, CNN3, VMA21, CR1, PRELP, TRIM54, SPON1, CPE, NCEH1, GPAM, S1PR1, FTL, PDLIM5, NKAIN3, SLC1A2, HSPA1A, CCDC122, ACKR3, TMEM35A, GPRC5C, AQP4, TCF7L2, GNG2, EPAS1, SLC7A11, GLIS3, HSPA6, THEMIS2, BMPR1B, PTAR1, STOX1, TTPA, HSPB1, HIGD1A, SLC4A4, ID4, CLDN10, SLC7A2, ANOS1, MGAM, PTPRZ1, ABCD2, TNNT2, H2BC18, UST, GLB1L2, AK4, POFUT3, ACBD7, B4GAT1, TNC, RFK, ETV1, SLC44A3, LDHA, PRSS35, GPD2, TLR4, EIF4EBP2, CA8, CCL3L1, BAG3, RPL32, OTX1, CD59, SRP14, FREM2, ZFP36L1, TPD52L1, HSPA13, TRIL, ATP1B2, IL33, NOTCH2NLC, ADM, FUT9, FGD6, GABRG1, ARL6IP1, PTER, CPT1A, FGF2, P2RY1, ZBTB33, IQCN, KRT86, GNG12, SUGCT, HSPA1B, GPR171, SHANK3, MCF2L, SERPINE2, GLI3, TMEM47, NRARP, STK17B, CCK, ARHGEF26, SLC5A3, SPARCL1, PITPNC1, RYR2, GSTM5, TLCD4, PEG10, COL22A1, VIP, YAP1, C1QL2, LTBP4, FUT7, LOC124906791, UQCRB, ABCA6, NOTCH2, STON2, ZIC2, NTSR2, DDAH1, SDC2, SERPINH1, NOTCH2NLB, CHRDL1, NOTCH2NLR, GPM6A, FGF11, PRCP, GJB6, NOTCH2NLA, B4GALNT3, GLUD1, PPP1R3C, SLC39A12, MSI2, TSPAN7, DUOX1, GJA1, SOX9, PYGO1, EDNRB, CLU
Column: 40246_2023_543_MOESM6_ESM.xlsx-E_nopc-Disorder

Genes (528): CELF6, GPR55, KIF6, RASAL3, SPIB, PARD6G, SLC27A1, DDO, ELOVL2, CTSB, SLC1A7, IL20RB, TNFRSF8, CBFA2T3, KIAA1549L, ARHGAP4, WNT5A, GLDC, TNIP3, TGFB2, TAS2R1, IL34, FAM131B, IL36R, ANO4, NCF2, SLCO4A1, RGS1, BRI3, OPN3, NDNF, NCF1, C5orf46, HLA-G, CD79A, SLC28A3, LYPD6, SPINT2, RGL3, NCR3, B4GALNT4, FCRLA, GPR158, ADGRB2, EVI2A, KAZALD1, HEXA, PTPRF, LY86, DUSP23, ANTXR1, FBLN7, BTLA, GCSAM, ZNF883, LSR, SLC14A1, HLA-DQA2, NEXMIF, PARVG, LTA, PSG11, SH3BGR, ARL4C, CPNE5, CADM3, FOLR1, PARM1, TCEAL7, HKDC1, CACNA2D3, TXNIP, NATD1, CDK18, BEAN1, ITIH3, HLA-DRB1, ZNF423, ZNF365, AGMAT, PALMD, STC2, FTL, GRN, RIMKLA, PI16, MEGF6, TICRR, PSG1, KRT14, DPP4, PLA1A, HEPHL1, SLAMF7, TNFSF14, ARHGAP11B, USH2A, SPOCK1, AGFG2, HFE, PROSER2, CACNA1E, CAVIN2, PEG10, ABI3, PIK3R5, PSG2, CPA3, HLA-DRA, SGCG, RTN1, SDR42E1, HLA-DQB1, TMCC3, TNFRSF10C, LOC124905687, ELMO1, BCL6B, CTSK, STYK1, IRS2, SEMA3B, C11orf96, ITGAL, SGPP2, GSG1, CSGALNACT1, CSMD2, GPR37, TIMP4, ATP1A2, DNAJC6, FAM227B, SLC16A9, ST8SIA6, PDGFC, TNFRSF13C, PIK3R6, RGS11, GPR4, ANXA3, TLR10, IKZF3, TMEM45A, GDF6, LCP1, PCDH18, DOK3, SELL, LUM, CCDC148, MAP4K1, KCNAB2, DTWD2, CYTIP, NGFR, CLCN4, KCNK15, TMC6, IKZF1, NTSR1, TNFSF4, GPR132, NHSL2, FGF10, LBH, FMO4, SCN1B, HSPA4L, RPS6KA6, CCL4L2, PRKCH, KIRREL3, PROB1, HLA-DQB2, IFI30, FN3K, DNASE1L3, CARMIL2, MUC4, IFITM10, CD69, SPN, CALB2, LHX9, TNNT3, SYPL2, NCKAP1L, GLRB, HCK, ZNF804A, NXNL2, CCL28, MAMDC2, NR4A1, KCNH1, ITIH5, ASAH1, WDFY4, GUCY1A1, GRIA1, IRAG2, CNTN3, MUC19, HLA-DOB, ADAMTS5, METRN, C1orf53, CACNB4, FLRT2, ST6GAL1, CD19, SLC46A3, AFF3, HAS1, ADAM11, HSPB8, VXN, CYYR1, FMN1, KCTD12, PODN, LOC107984227, CCBE1, SCN3B, LILRB1, DDIT3, SH2D5, RBM24, SPTBN2, CUBN, KRT4, RENBP, FCGBP, TSPAN2, FOLR3, DIRAS2, FBXW10B, SH3TC1, GPR183, C11orf87, HLA-DQA1, CPNE8, ADAM19, CHRM2, SLFN12L, MAPT, HIC1, MC4R, A2M, LGR4, CD27, PREX1, ALDH3A1, MMP12, NEGR1, SASH3, IGFBP5, FMO2, PTAFR, MDGA1, DENND1C, INHBE, PRRG4, PKHD1L1, PLEK2, CREG1, TNS3, INPP4B, AJUBA, CIMAP3, MLPH, CADM1, RASSF6, SNAI1, SYT7, PRR33, FCGR2A, ECM1, MMP15, NALCN, MS4A1, TINAGL1, HLA-DOA, ADRA1B, ADAM22, FOS, CCL4L1, CORO1A, VLDLR, VAV1, AJAP1, SUSD3, GPNMB, PLTP, PPM1H, NEU1, BLK, ARHGAP30, GPR15, SLC29A4, TCN2, PTPRU, ANGPTL6, BHMT2, PSD4, CHI3L1, CAP2, TMEM236, DKK1, FCER2, ZNF853, PARD3B, PNOC, LY96, HMX3, FCHO1, GDF15, NR5A2, CR2, LRATD2, PLXNB1, APOE, KCNK2, BOK, TNC, PCDHB12, MYRIP, ADAMTSL4, CNTN1, MKX, SIPA1L2, SIDT1, HACD1, PLEK, CPXM2, PCDHB14, LCK, ARHGAP44, MYB, KLRD1, IRF4, CRIM1, C3orf52, LSP1, CHRD, IL15, EFNB2, KCNA6, HTR1F, COL21A1, CLIC3, TCF7, CD37, IGFBP3, S1PR1, ODAD2, TENT5C, COL8A2, GATM, PTGS2, RASEF, RASGRP3, SULF2, RCSD1, EDN1, FBXL2, ABCC6, PNMA6A, NR4A2, RARRES2, HOXA13, SPATA18, FGD2, COL18A1, EEF1AKMT4, SLC47A2, CCL4, SLAMF6, NLRP2, CD53, IL2RG, IL1RAP, WDR17, SLC22A5, SCIMP, NUDT14, FNIP2, PCDHB10, SHROOM2, BATF, PCDHB11, ZMAT4, ERMN, TLX2, NAP1L2, ARSL, DPP7, PLCL2, NPTXR, MGAT3, GASK1B, TPP1, PTCHD4, FCGR2C, RGS2, FBXO32, TRAF3IP3, PCDHB15, TRIM16, PPP1R16B, GABARAPL1, MRGPRE, KCNN3, DKK3, PGM5, RGS16, FOSB, NUP210, FGF2, SAMD12, CHADL, PTPN6, GABBR2, KLHL30, RGS7, TSPAN33, MEOX2, THBS2, NCAM1, ST6GALNAC5, SCARA5, PCDHB2, FGR, ESAM, FBXO27, LYPD6B, MYBPH, CARD10, PTN, JUNB, CD48, NAP1L3, P2RY8, KIF21B, PDZK1IP1, TAMALIN, PDGFA, GABRA5, ITGA8, NYAP1, PRKCB, CELSR1, NPC2, MAP3K7CL, PRR5L, TNFRSF13B, KLHL6, GMFG, CAMK4, JCHAIN, IRF8, SCUBE2, HIF3A, VEGFB, SAA1, GPR63, TRIM29, CUL4B, CD200, TNFSF18, ITGB7, PLPPR3, MAP2, FGF1, CD22, BTK, LPAR6, PSG8, MSX1, PLA2G4C, EPAS1, RHPN2, MYO1G, BAALC, NINJ1, HEBP2, WAS, TNF, CCDC88C, GIPR, TMEM144, CD80, POP1, TLE4, LOC124902461, CD52, TP73, TCF7L1, ENAM, ITGBL1, CTSD, CCDC51, LEPR, PRELP, TMEM100, DES, PCDHB9, EPB41L3, ARHGEF28, MAML3, LOC124906516, FADS3, SLC6A8, EBI3, FGF14, CLDN1, FCGR2B, CD74, CCN5, PSAP, SALL4, IGDCC4, AGRN, CXCL8, LOC124907389, ST8SIA4, POU2AF1
Column: 40246_2023_543_MOESM6_ESM.xlsx-E_pf-Disorder

Genes (964): PDCD4, PLCXD3, SLC6A9, LEPR, SPSB4, RSPH4A, CFH, MAGI2, S100A9, TNFRSF12A, ESYT2, APLNR, DLL3, LOXL2, BEX5, ARHGAP11A, TUBB3, ARHGAP39, GCNA, SOX21, NFATC2IP, MCM8, ZNF689, GIMAP8, ADAMTS2, ADAMTS18, PTGES, EIF4E3, SLC4A3, LRP1B, CACNG4, LILRB5, BIRC5, FCN1, PLXNA4, LRRC55, FKBP10, CRIPTO, CCNE2, CASQ2, MARCO, NTM, CADM4, SLC1A1, ARL4C, CNOT8, ASIC1, MAPK4, BICD1, NET1, PLEK2, PAQR5, FOXRED2, PTOV1, CLIC5, PTGFRN, TOX, DYNC2I2, PLAG1, CRMP1, ASS1, OSBPL3, F5, SDS, CTNND2, CNGA3, CA12, ATP2A1, CD276, WIPI1, MAPT, ROBO1, DAPK1, SHE, S100A12, MAP3K19, NCAM1, PTPRS, IL1R1, SELL, AMZ1, CELSR3, COL6A2, PARM1, CHMP4C, PCDH11Y, SLC36A1, NRCAM, LEAP2, SHROOM3, PGM2L1, PDE1C, PARP9, MAGED4, MMP19, ESM1, RUNX1T1, KCNQ2, DMP1, CNN1, TP53I11, DCC, TOP1MT, TSPAN2, DDX60, NRARP, HOXA2, SMOX, NUPR1, CYTH2, KLC2, NRXN2, FAM110D, BATF2, SMIM10, SYT15B, PNMA8C, PCDHGB2, GLI2, ARHGEF26, GPRIN2, CHPF, ZNF462, TMEM236, CCR2, KBTBD12, NTN4, TWIST2, CLEC5A, PHF21B, PLSCR4, OLFM2, CLIP2, SPC25, FAM135B, ELOVL7, ASIC4, SEC61G, HOXD11, DKK2, ROBO2, TP73, SCN9A, TEKT2, SIM2, CREBRF, ODAD3, PCDHB13, BUB1B, DTL, NID1, ST8SIA5, NCAPH, DMRTA2, NIPAL4, PSPH, UBE2C, TBC1D16, LSR, KCNN2, ACKR3, CENPK, CRIPTO3, ZNF827, PTPRZ1, EPCIP, EMP2, CFAP54, GAL3ST2, BARHL1, CDCA8, GATA2, HOXD8, THY1, METRN, CNTNAP1, RETREG1, GYG2, NOS1, ALPK3, EFS, SNTB1, SLC19A3, SRPX2, INKA1, STAC2, DNAH9, STOX1, PTCHD4, STMN4, LONRF2, CD177, STRIP2, ST6GALNAC1, SPARC, LILRA5, RIGI, LIFR, JAM2, ETV4, FAM181A, THSD4, COL1A1, TMEM255A, FRMD5, ADAM15, KIF11, HEG1, DHRS9, DNAI3, MREG, GPR37L1, MGP, LOC124904950, SOX4, IVNS1ABP, ANXA3, CXXC4, RFLNB, GRIK5, HECW2, TACC3, MT1M, CPAMD8, CCDC28B, CEP55, PABPC1L, SPEF1, CPT1C, NID2, FOLH1, COL5A2, ABL2, PKHD1L1, LY6E, IFNLR1, SULT1B1, SLCO4A1, PCDHA7, TROAP, PANX3, HBEGF, SELENOM, PCOLCE, ACE, PHF19, PIEZO2, TGFBR3, ORAI1, SLCO1A2, RAB30, CENPE, CLIC3, DIRAS1, AADAT, MCM7, RASGRP3, MYRFL, CHI3L2, MAFK, DCLK2, ADGRV1, DISP3, AK8, ADAMTS7, PTCHD1, ATAD3C, COL8A1, NT5DC2, LCN2, KCNJ12, PLA1A, SLC4A8, ACAP3, SYNE2, TTLL9, PCDHGA8, BCAN, UHRF1, TMPRSS5, DIAPH3, PYGO1, NR3C2, DTX1, ARL5C, COL3A1, DRAXIN, PHKG1, EDNRB, POU3F4, CAMK2N2, TLE4, MAST2, DNAH7, ITGB8, MME, ST8SIA6, MMP15, SEZ6L2, BIRC7, HAPLN1, B3GNT8, H3C8, CHRNA6, CP, ADRA1B, ARMC7, ARHGAP18, FMN2, KIFC1, PRSS51, PFKFB1, ADAM22, DSP, RPE65, SHCBP1, RHCG, IGDCC4, MAOB, TMEM233, B3GNT3, GLDC, VARS2, MEX3B, GIMAP1, NFE2, CCNB1, SRPX, MT1A, COL4A1, SLC16A6, RAI2, DPYSL3, IGSF9B, LHFPL3, SEMA3G, PLK1, FLNC, SEZ6, CBFA2T3, TMTC1, ADD2, SHD, WDR90, AHNAK, MAPK8IP1, NOVA1, DGKI, CTNNAL1, EZH2, GLIS3, COL4A2, PIMREG, NDC80, CPXM1, IFIT3, SLC9A2, NAV3, IFITM2, ASCL1, GPR158, SLC2A1, DEFA1B, FGD3, NR5A2, LHFPL4, RASGEF1C, CSMD2, MMEL1, HGFAC, ABCC3, CARD6, CCL19, HYDIN, ADCY1, PHLDB1, FOXG1, VEGFA, UNC5B, HS3ST3A1, AQP1, S1PR4, MCEMP1, RAD54L, C7, SPOCD1, SEZ6L, IFITM1, SCG2, CXCR2, NIM1K, PGR, LIF, ALG11, CFAP73, SH3BGRL2, DPYSL4, NAV1, IRF6, ASPM, THRB, TLL1, FOXO1, SOX9, EMC10, KIF18B, HMGCLL1, FOXP2, LOC122526780, HCN4, CADM1, SLITRK4, KRT19, SPRY4, EFNA2, LRG1, JAML, TRIM24, ID4, GIMAP4, COL5A1, TPST2, CADPS, GRIK3, GPRIN1, ALPL, SDC3, BTC, NPY1R, ANLN, SPATA17, ERICH3, SHC4, SLC22A3, GIMAP7, NEK11, ESCO2, SOX6, OBI1, CAPN5, ANKRD29, MMP16, ALPG, ZSWIM4, CLDN10, INSM1, HEYL, WEE1, DPP6, GNAL, INAVA, PCSK1, ICAM2, MIPOL1, CERS1, FAT3, MELK, DUSP7, NEU4, ANKRD9, IFIT5, MYOCD, SPINK8, MATCAP1, LMOD1, MYH11, MRPS31, RECQL4, LOC124903713, ZNF2, SYT1, ST8SIA1, ADRA2C, TSNAXIP1, FJX1, BMP8A, ASCL4, NECTIN3, TUBB2B, NOL4, ADRB2, PLEKHG2, TMEM54, COL20A1, CDC6, FBLN5, KIFC3, MEIS2, TERT, STXBP6, SAMD14, RFX4, PCLAF, NEBL, KCNF1, COL6A1, C2orf72, CTNNA3, FRAT2, TLE2, STN1, SPOCK3, METTL18, AJAP1, GCNT4, TUBB2A, TNFRSF13C, SHOX2, PSRC1, ADM5, GRIN2D, RPP38, DNAAF1, BTBD17, ADCYAP1R1, PTPRB, PNMA2, GNA12, FGF11, TINAGL1, SAMD3, SGMS1, MAGED4B, FOXJ1, STEAP4, TBCD, CACNA1H, WDR62, FIBCD1, SCAMP5, SOX2, SLC2A12, LOC124905943, TNFSF10, FAXDC2, GAP43, CELSR1, TMEM198, CPXM2, SSTR1, MARCKSL1, PMP2, CDH23, TSEN34, THBS3, TENM1, PCDHA13, GTSE1, SDSL, APC2, MATN2, CCL20, CLEC11A, CSTF2T, ADAMDEC1, TMEM132A, PRMT8, RCOR2, DVL3, NRN1, MAP1B, EGFR, EGLN3, PLXNB1, PLXNB3, PTPRF, FRMD3, RXFP4, ARG1, FOXP1, PRRG1, NCAPG, ATP13A4, FREM2, ADAM23, PAMR1, GIMAP6, SLC16A8, TRIM9, TNFRSF4, CLEC3B, DNM1, TOP2A, KCTD17, SOX8, TSPAN11, CFAP52, PXDN, IFI27, MAMDC4, GSTM5, F3, FMO2, CHRNA1, PLAU, GFPT2, PRR16, CYSLTR1, HNF4G, C1orf94, PIPOX, FOXM1, DBX2, CHST6, DPYSL5, CDK10, TTBK1, CEACAM3, TMEM158, CYP2W1, HOXD3, NKX2-5, HOXA4, HMMR, LAMB1, KIF20A, KLHL4, EXO1, TRAF4, CPNE8, WHRN, AMH, GPC1, LRP11, HYAL1, OMP, PARP14, RGS11, SAPCD2, RAB7B, IBSP, PSD2, CSPG4, PROM2, GRIA2, CDCA7, ABI3BP, CXXC5, LGALSL, TMEM266, BACE1, RIPOR2, IGFBP2, RAB37, LOC124908082, FASTK, SPINK2, SOX11, HSH2D, VNN2, NINL, CYSTM1, LRRTM4, IFITM3, RGMA, LTB, TPX2, CIMAP3, LGALS3, PTGIS, FARP1, OMD, PGM5, GSC, POU3F2, SYNPO2, KLRD1, ANGPT2, EML6, ADGRB2, GPIHBP1, ADGRG3, DPF1, CIT, INSR, FAM131B, ATP1A3, ADGRA1, DEGS2, SELP, COL28A1, GRIK4, HES6, PIF1, VASH1, RTL1, PTK7, SLIT1, USP54, PHYHIPL, CENPF, BMP6, FAM20C, PRC1, SLC22A23, EYA2, SPSB1, MET, FANCG, SLITRK5, GPAT3, RPS6KA5, ARMC9, CRB1, CMTM2, C17orf67, GABRD, ADAMTSL2, MLLT11, TRO, ACKR1, GFAP, MPP7, TONSL, SPC24, LOC728392, SLPI, SYT15, BRIP1, PDGFA, CFB, KCP, GALR1, LOC124906582, C2orf66, CD8B, DEPDC1, OSMR, TEK, SERINC2, FRMPD3, H3C3, SPATC1L, PAK4, PITX1, KCNH2, PCDHA9, ZBTB6, FDXR, UCN, GGH, OVOL1, AREG, GPD1, MAGED1, E2F8, SCARA3, MARVELD2, CHST9, DCHS2, CRACD, GPSM1, MCM10, ARHGEF4, IGSF10, SGO1, RASSF9, GATA6, TYMS, IQGAP3, NKX2-2, OCLN, CELSR2, FLNB, LOC107987042, ADAM12, PLXND1, SPAG6, DDI1, TMEM74B, ZNF730, HSPA6, TSPAN13, FBXL3, LRGUK, CCDC69, SPON2, NEUROD2, SBK1, SLC16A10, ABAT, VGF, MMP14, MFSD12, MKI67, MMP23B, OLFM4, HAP1, KNL1, EFNB3, SALL3, SNRK, APOL1, RSPO3, RAMP3, LOC102724560, CXCR1, KCNN3, ARHGAP33, DEPP1, TNC, DPEP1, IGFBP5, FSD1, CDKN2D, SULF1, FOSL1, SLC6A6, PEG10, MEOX2, PTPRU, IGSF11, MLPH, EXOC3L1, NPAS3, CBARP, LRP4, FAT4, FNDC4, SMO, SH3RF2, HACD1, AURKB, TRABD2B, KIF2C, GAN, HRCT1, MMP8, PKMYT1, MYBL2, SH3PXD2B, KANK4, SYNE1, DEFA1, TMEM132E, TARP, MPP3, SEMA3C, NKAIN4, TICRR, ADAMTS13, NHSL2, RND2, POU3F3, TEC, DNAJC22, TMEM132B, TMEM59L, SAG, CA2, SSBP2, IL18R1, KCND2, FANCD2, CCNA2, HOXA5, PHLDA1, SLC2A4, CLIP4, ST6GALNAC3, SMOC2, ARHGEF16, SLIT3, KIF15, HOXD9, S100A6, PRR36, SMIM43, ARHGEF7, NOS2, AIF1L, ACOT7, CBLL1, TRABD2A, CDCA5, KIF21A, H3C2, CDC20, FANCA, GJA5, FAM184B, ATP2A3, APOL3, DNALI1, LAMC1, PLCXD1, FIGN, TMEM273, PCDHGC5, ADAMTS14, FBLN2, CD8B2, PROK2, DTX3L, LRWD1, SMOC1, MOK, CORO2B, CHAMP1, MEX3A, DLGAP5, LRFN4, CLEC18B, SCN1A, EXPH5, COL9A3, BMP1, CSRNP3, MDFI, LRRC4B, P3H1, SKAP1, FABP3, CCDC102B, F2R, PRUNE2, PPP1R3D, NCAPG2, MFAP2, NEK2, THBS2, BMX, TANC2, ZNF813, RHOBTB3, ESPL1, SEPTIN14, DEFA3, DUSP4, ZFHX4, TEKT1, LAMA3, GCH1, POLQ, H3C14, NUF2, TMEM145, S100B, SMAD9, SPAG5, SHISA3, CLSPN, CYP1B1, APLN, GBP4, TGM2, ENPEP, ANKFN1, FAP, NOX4, C6orf118, GLB1L3, ABCA1, TTYH3, PTGDR, HEPACAM, IRF1, S100P, TNFRSF11B, RAD51, ADIRF, CRISPLD1, CHST1, DPF3
Column: 40246_2023_543_MOESM6_ESM.xlsx-Gliob_ec-Disorder

Genes (605): HLA-DPB1, SEC14L5, DLEC1, OR5V1, C8orf34, CCL4L1, CCDC34, CCDC192, GCSAM, PTMS, LAIR2, CCL3L3, IGF2, TTC6, GPNMB, FCRL6, HOATZ, TRPV6, TP63, PALLD, IRF4, FGD6, TMIE, MTSS2, CD3G, CD52, RGS22, TPM2, MCOLN3, CCDC74B, CFAP45, STK26, FAM81B, FCRL2, B4GALT1, CGNL1, MAMDC2, MEIS1, CCRL2, MAG, SLC25A48, KCNH8, CFAP299, CFAP99, ADSS1, LIPM, CD2, GYS2, CFAP210, LOC124906766, CFAP100, KRT7, LHCGR, PHGR1, PTGFR, CFAP57, CYP26C1, DNAH2, DNAAF4, C6, MVK, ZDHHC15, DNAI3, MPZ, DCDC1, MYB, CIMIP2B, LOC102725191, MACC1, ABCC3, SLC37A2, PPIL6, SLC5A3, ZBBX, LOC124908536, TEKT4, CDC20B, SLC31A2, TRAT1, IL2RB, CFAP54, GAS2L3, LSS, MERTK, CFH, MYRF, TAS2R40, LRRC74B, RASSF3, VENTX, SEMA3B, DTHD1, MS4A1, ALDOC, BTN2A2, SPN, LTB, DNAH5, FASLG, VEGFC, LRAT, POTEI, ADGB, DMRT3, CIMIP1, EFCAB12, MS4A2, PTGDR, ASGR2, NPPC, MAP3K19, LOC124903317, STON2, ITPRIPL2, CLIC6, DYNLT5, TLCD2, SLFN11, TMTC4, CD3E, LILRB2, LOC124904660, CIMIP5, SDR42E1, SLC47A2, DAO, CIBAR2, DRC7, PLA2G4C, DOHH, EOMES, FCGBP, CDHR4, PPP1R18, TNFRSF13B, E2F7, PRELP, LOC105378571, AADACL2, WDR38, STX11, LRRC9, MAF, SYNJ2, MSRB3, KRT16, TSHZ2, CD58, LAX1, ERAP2, MOB4, P2RY10, NKX2-4, CD163, TNFSF12, ENOSF1, COL9A3, TENT5C, ADGRG6, TMEM200B, MYCN, MSR1, ODAD4, ADAM33, HSD17B3, TNFRSF11B, CPA3, GLP2R, CNP, LRGUK, ANXA2, CNDP1, CD96, ADAMTS14, SLFN12L, GOLGA6L10, SAA2, KANK2, NUGGC, NRROS, SEMA4D, EPS8L3, DNAI1, OR12D2, CFAP46, FZD7, MS4A7, ANGPT1, SIGLEC1, PARD3, IQCM, SAMD4A, DNAAF1, CIROP, C10orf105, DNAH11, SGK2, SAPCD2, MYO7A, NUP62CL, C7, GAGE12B, CATIP, ZBED2, CD79B, CLIC2, RBM46, TRPM8, GARIN4, LOC124907813, TEAD2, IRF6, DKKL1, C1orf141, C5orf63, JDP2, MICB, BNC2, PTPRQ, CPAMD8, OR2J2, PRR18, CETP, CFAP73, GBP3, CFAP47, CFAP157, EBI3, SPAG17, CCR2, DNAJC5B, SORBS1, VWA3B, FNDC1, OLIG2, CRIPTO3, IGLL5, TFAP2C, FOLR2, AQP6, ANXA1, LDB3, AJUBA, DNAAF3, KLHL6, CROCC2, CR2, RASAL1, EMP3, SYNPO2, FABP4, OSR1, WNT16, PODN, IL2RG, PALMD, TNFRSF10C, PRF1, OTOA, SLAMF1, GFI1, CCDC102A, CD209, GZMK, KLF5, GCNT1, CCDC60, PALM3, COL1A2, RSPH1, IGL, ZNF536, FAM174B, TEKT1, EMCN, MCAM, NNMT, OR52H1, MRC1, APOBEC3D, NKX3-1, ABCB11, HTRA4, PGR, RAB11FIP1, HOXB7, CA9, PLCE1, HGF, CCR4, KCNG1, C4B, LILRB5, IKZF3, PRPH, TTC29, TENT5B, FOLR1, TPRG1, FBLN1, ANTXR2, OR7A10, FCMR, BANK1, CLEC10A, GUCY2D, LOC102723475, MIXL1, C19orf84, RASSF9, TNFSF14, CFAP52, FCGR2B, SAMD15, ANTXR1, MS4A14, C1S, CPHXL, CFAP20DC, DRAM1, CERKL, SCART1, CELSR1, MZB1, IL5RA, DAB2, RGS21, SREBF1, PPEF2, PLEKHA4, MMP7, F13A1, CFI, FANK1, JSRP1, SHROOM3, GYPC, CTLA4, TMC1, PCDH18, FAM53A, CFAP43, OR7C1, CFAP144, DAW1, ACADL, LRRC2, STOML3, LYVE1, DNAH7, ACOD1, DTNA, RBM47, DNAAF6, APOBEC3F, MAP1LC3A, TENT5A, MORN3, DNALI1, GLYAT, PNPLA3, HS3ST3A1, ANKRD66, LUM, CD3D, MICA, TEX50, CYP2A6, TDRD15, KEL, ARHGAP18, COL8A2, CLXN, RASSF6, TPSAB1, CCL4, IL24, DZIP1L, KCNG4, HEBP2, SLAMF7, FGB, IL7R, ICOS, PTPDC1, G0S2, AEBP1, ITK, CASS4, CD48, JAML, MYO5C, CD24, IQGAP2, UBASH3A, COL1A1, MYLK3, ECM2, CLDN18, CCL5, HMGN5, OR52B6, CDKN2B, LYZ, VWA5B1, LCK, HSF4, HRH1, P2RY8, DDX60L, PHEX, OPLAH, STAT6, UBXN10, AOC1, C6orf118, KITLG, LRRIQ1, GREB1L, ARRDC4, SYNE2, SLC6A16, IL9, CRLF1, SHOX2, NCOR2, SLC6A20, CRIPTO, CP, CNGA1, FNTB, CFAP161, ZC3HAV1, TMEM67, CPB1, EVC2, PYHIN1, GZMH, HSH2D, GPX8, TRHR, GPR174, HIP1R, C7orf57, ZEB1, CCL3L1, RIBC2, CD28, SMAD1, TEC, BTC, FCRL3, ITGA4, DOK2, GOLIM4, MAL, FOXJ1, ANKUB1, CCL18, DNAL1, ITGAD, TAS2R39, MOG, TNFSF8, CAPSL, TNFAIP8, FCRL5, DNAH9, C1orf87, ARHGEF35, FSTL1, COL8A1, TMEM74, CD1C, FAM216B, CFAP206, CFAP58, ODAD2, SPR, KIAA2012, CFD, MAPK15, SPATA18, TACSTD2, TNFAIP6, CFAP300, RUNX3, CCDC40, PRR32, CD300LB, ACSBG1, IL15, STMND1, AIM2, CD8A, CES4A, AGBL2, CFAP107, TRIM34, DRC1, CHIT1, ARMC3, CASP7, MYO3A, SOFU1, SFRP4, ABCA13, DNAH3, CCDC33, RTP1, ABHD3, POTED, ODAD3, LOC102724971, TMEM71, C20orf202, FAM107A, SLC15A3, WWTR1, CFAP44, SDC1, MARCKSL1, LOC124900940, SULT1C2, CXCL12, ABCA4, AGPAT4, DMBT1, RNF43, PTPN22, GFAP, CPHXL2, RAB38, FBXO39, LY9, NHS, MAFB, CCDC74A, CCL3, EPHX3, DSG2, CCDC170, RBP5, CARD16, TMEFF1, GRAP2, MS4A4A, OR14J1, SLC2A9, DPP4, GAL3ST4, CYP1B1, SH3BP5, EGF, LPAR2, LPAR3, AOX1, EXD1, SIGLEC6, SSC5D, TRPV5, FOXC1, RND3, NEXN, COBLL1, DDR2, C1R, NRK, SPAG6, RFTN1, GBP5, BAG2, IER3, GBP4, PTCHD4, SPATA17, PKD1L2, RBM24, DDT, CIMIP2C, TTC34, CD36, GREM1, ICOSLG, GGT5, DYDC1, CD79A, USP17L1, TPSB2, RXFP4, CCL19, SLAMF6, JCHAIN, GZMA, SEC14L6, ZMYND10, TC2N, SPDYC, PLEKHG4B, RAB13, HIGD2B, LOC124903230, PKHD1L1, DYDC2, MAN1A1
Column: 40246_2023_543_MOESM6_ESM.xlsx-MS_bl-Disorder

Paper: PMC10594789 (part 2 of 4)
